Paper: PMC8185079
Gene lists read by software from the paper's tables and supplementary files (Rummagene). Names were converted to human gene symbols, whatever the organism studied; row order is not kept.

Column: 41418_2020_726_MOESM11_ESM.xlsx-Sheet1-Supplementary_Table_3_Fold_change_of_the_transcription_factors_with_promoter_demethylation_identified_by_qRT-PCR
Caption: PGC7 targets, GLI1 and MYCN are the most significantly upregulated transcription factors (Supplementary Table **3**)  Supplementary table 3
Genes (44): GBX1 ZNF248 ZNF689 SIX2 NKX3-1 BBX NEUROD1 ZNF764 FOXC1 ZNF19 MYCN NRF1 ZSCAN20 ZNF749 OTX1 MAFB ZHX3 RFX8 NPAS3 CEBPD RFX2 TFAP2A CREM GLI1 ZNF665 TBXT ZNF584 PRDM10 TFDP2 CEBPA ZNF524 ZNF212 ZBTB22 HOXD1 ZNF57 ARID1A ZNF605 NPAS2 ARID3B ZNF514 ZBTB35 HOXA6 ETV6 NOBOX

Column: 41418_2020_726_MOESM10_ESM.xlsx-Sheet1-Unnamed_4
Caption: theory that non-CG methylation primarily exists in pluripotent stem cells and disappeared after differentiation [**2**]  Supplementary table 2
Genes (519): DIP2C MLF2 NELFE ZNF514 PPM1D CPAP MED13L AQP8 IL34 MRPL15 SMC2 PMS1 PSENEN LRRC45 BBX CPA4 PMF1 FGF19 ELOC HERC4 HEXD HSPA1B AK2 RPP40 CCDC159 MAN2B1 CASP14 CCT8L2 RND2 HASPIN NPBWR2 TBC1D2B ZNF19 RPS13 NPAS3 TFAP2A ANXA11 SPATA2 CPSF7 SLC4A1 QSER1 BCAS3 TMED7-TICAM2 ATP13A1 SENP5 EEPD1 USP46 GNE TMEM238 MAPK8IP2 DCLRE1C RRP15 MYH11 ERI2 ZNF665 RFX8 ZNF764 AATF C16orf82 PCDHGA11 TYMS BEND6 DBNDD1 DCXR TAOK1 CBARP ARPC1A ANXA4 KAT2A PRRC2A OTX1 MEIOC TPM2 MTFR2 CEMP1 CSDC2 HAVCR2 DBNDD2 NXPH2 ZSCAN20 SLC35E2B IGFLR1 PEG10 PLA2G2D RPP25 CNOT6 ZBTB22 LAMC3 COPS7B NELFCD EFHD1 FBXO11 ATP5MF GSTM2 SLC4A11 MIB2 SLC25A11 C9orf78 ARID3B IFT52 NBR1 RHBDF2 TMEM92 CHEK2 EVPL CPXM1 LONRF1 NUMA1 ARHGDIA ZNF605 NOTUM TMC5 RPLP2 GRINA SERINC5 POLR3GL SLC50A1 ZAP70 APOC2 ZNF248 CHRAC1 COPS3 GULP1 NECTIN2 MPV17L2 MSL1 DYNLT2B ARMH3 R3HDM1 FCSK KCTD11 POFUT4 NOBOX RASA4 LY6G6C RBM38 TIGD4 SDF2L1 BLM ADCY6 DCAF6 CAPN1 ACOT6 CEBPA JAG1 DENR UBAC1 SETD5 COA8 SSX2IP AFMID TOP3B APC IFT38 ZNF689 FIS1 GFY UBFD1 SIX2 CNOT1 PYGM MAML1 CEP350 TOB1 PMF1-BGLAP PCDHGA8 H2BC17 TOR3A ABHD16A TELO2 WDR1 STIL SLTM MAPK8IP1 SRCIN1 CCDC191 NPIPB2 MYL11 GBX1 MPLKIP HOXA6 MYL5 COQ10A CCDC43 BARD1 SCNN1B CBX1 PRIM2 MARCHF3 EIF2AK1 POTEC DUSP18 ING5 ATP5MF-PTCD1 TIMELESS SAAL1 TOP2A USP2 CABCOCO1 TRMT61B PYDC1 RWDD2B MZT2B C8orf33 CLK1 NUFIP1 LRCH4 TCEA1 ARID1A BRCA2 LEMD2 RBM6 SERP1 HSD17B6 HDAC11 TMEM234 FAM111B H2AC11 GPR179 RRM2B SNX8 DCUN1D3 GGCX ZNF57 CRHR1 RAB2B PSMB6 TTL PCCA STMN4 SPIRE1 CLASP1 PTAR1 CDC25B MAPDA CSMD1 MMP15 CHFR PCDHGA6 ANKHD1 CFAP20 ROS1 PAPOLG DDX46 RPS18 MIGA2 SH2B3 EIF3J C1GALT1C1L LBHD1 LY75-CD302 PLK1 STK10 MLPH KLC1 SGF29 GPHRB XTBD1 FBLN1 PREPL MYBPHL EIF4A3 HEXIM1 KIF3C ALCAM LY75 GPR6 POLE3 NDUFA2 CD74 CNNM3 DNAH10 CDS2 TMEM97 SH2D4B NEUROD1 C11orf16 SLC15A4 CDK5RAP2 GRWD1 MKKS NPAS2 PSMB9 USP4 GARS1 RIMS2 NKX3-1 SLC30A4 GLRX SYNJ1 PARD3 KIF15 SLC26A8 TNFRSF14 NIP7 ORC6 PTCD1 AP3S2 TNFRSF1A SELPLG FLOT1 RNASEH2A RNF130 DYRK3 IQCE CTRB1 NF2 MAFB RBM42 SNX11 AGRN ATG4B APOB HOXD1 ATAD5 NT5C RUVBL1 PEF1 METAP2 TMEM114 BBS10 EXOC7 ETV6 CEP192 SLC23A1 CBY3 CISD3 BPTF CAB39 ANKRD52 CERKL ZNF524 TOP1MT IFT54 RPS27A AKAP8L STARD3NL MAPK1 GLI1 NKTR FABP2 ALDH7A1 SGCE ICMT CYP1A1 PGA3 DEDD2 TCP1 CREBRF CCNB1 DCP1A LRFN1 UBE2L6 EPHX3 SLC19A3 MMP27 ANKHD1-EIF4EBP3 SYCE3 CARMIL2 RAP2A SLK ZNF747 MARVELD3 ZNF212 PLPPR3 C9orf153 DCTN5 YJU2B ARHGAP40 SYCE2 TNK2 EYA3 COA3 GPRC5C RNFT1 ADGRF3 ZNF718 RNF181 PPP1R15A AZU1 PRDM10 BAG5 TMEM100 PSMC4 EIF3A BMPR1A GLRX2 MCM10 CEPT1 EVI5 ZHX3 ATP5F1A SIDT2 WDR62 FKBP9 SAXO6 SFN THUMPD2 ZNF749 MED30 SLC25A30 DDX19B PAK4 RFFL SULT1A1 SPRED3 ZBTB35 ATP6V1E1 BRCA1 CDKN2D SLC25A12 NQO1 GDPD5 NRF1 DHX9 PCID2 MCM5 CCT6A RFC2 INTS10 SSNA1 TXNL4A BRAT1 PIGZ INCENP TBXT ARPC1B WDR91 VMA22 CHAT EXOC3L2 NSMCE1 INO80 PRCD RCHY1 TAF7 CDC42 FBXL19 EFEMP2 POPDC1 CSNK2A1 SACK1C TNP2 OAF POMC ST3GAL5 GSTA4 TSLIG1 CDH24 CCDC117 GPATCH11 TESK1 DAAM2 FANCD2 C16orf89 KIZ PELI2 TMEM203 GHITM EARS2 ACOT1 NTMT1 DFFA LEO1 THSD7B EPB41L5 XPO4 SYPL2 SRSF3 POLE MYCN SDHC TBC1D22A IPO7 ADGRG6 UBR5 CLIP1 BCAT2 PHYH ZNF584 PUF60 C17orf75 XPO5 AKIRIN2 CEBPD MAP3K8 MCFD2 C17orf67 CREM RELL1 RFX2 HDGFL2 LRWD1 CMBL RUFY4 TMEM89 FOXC1 RPS9 TBC1D2 TPRN EIF3L ASB16 TMED1 DGCR2 FAM53C TFDP2 CYP2W1 GPN3 GOLGA2 RAD17 PRPF38A ARMC1 PARN FBXW11 FAM76A PPP1R36 CHD1 S100PBP RPL7L1

Column: 41418_2020_726_MOESM10_ESM.xlsx-Sheet1-Unnamed_6; 41418_2020_726_MOESM10_ESM.xlsx-Sheet2-Associated_Gene_Name
Caption: theory that non-CG methylation primarily exists in pluripotent stem cells and disappeared after differentiation [**2**]  Supplementary table 2
Genes (517): PLA2G2D ACOT1 MYL11 GDPD5 FCSK DDX19B NPIPB2 KIF3C NPAS3 ING5 PARN NPAS2 SRSF3 ACOT6 CPSF7 TPRN CLK1 TESK1 TMEM97 AK2 PSMB9 SERP1 DCP1A BEND6 KCTD11 PCDHGA11 DAAM2 BRAT1 ZBTB22 SYCE2 SCNN1B PEF1 DYNLT2B PCDHGA8 WDR91 ZNF605 STK10 ABHD16A MCM10 SSX2IP BBX CEBPA DBNDD1 PCCA MED13L TMED1 S100PBP ZHX3 CHEK2 PPP1R36 RELL1 NIP7 ATP5MF-PTCD1 PPP1R15A TTL PGA3 RPP25 USP2 CEMP1 FOXC1 SYNJ1 PRDM10 EXOC3L2 PREPL AATF PMF1-BGLAP MKKS TAF7 EARS2 DCAF6 MEIOC SIX2 STIL ARMH3 MZT2B JAG1 PMS1 TSLIG1 LRWD1 POMC RBM38 AP3S2 SLC4A11 SLC15A4 ZNF689 POFUT4 KIZ BPTF DCXR RND2 INO80 INCENP NRF1 CSMD1 LRFN1 CDC42 CD74 MAFB ZNF248 CDS2 ZNF514 TBC1D22A ARID3B OAF WDR62 BCAT2 IQCE GLI1 CHRAC1 CREBRF FBXW11 ICMT HEXIM1 TNFRSF14 ZBTB35 STMN4 SLK USP4 RUFY4 RFX2 EIF3A NUFIP1 CDH24 IL34 TNK2 PLK1 CSDC2 RNF130 SDF2L1 MTFR2 CHFR HSD17B6 TOP2A AKAP8L SAAL1 AKIRIN2 SYCE3 GPN3 GULP1 CAPN1 EFEMP2 COA8 EPB41L5 LY75-CD302 MYH11 TMEM92 PYDC1 NELFCD LY6G6C IFT38 MCFD2 DUSP18 ORC6 HOXD1 TMEM203 TYMS TIGD4 RRM2B ATG4B DIP2C ZNF665 CAB39 RASA4 PMF1 GPR6 THSD7B SLTM WDR1 CCDC117 CNOT1 SLC30A4 MARVELD3 EEPD1 PPM1D MLPH AQP8 MIB2 ROS1 NECTIN2 RWDD2B DHX9 TOR3A CARMIL2 MPV17L2 POLE FAM76A SPATA2 FAM53C MPLKIP IPO7 NOBOX TMED7-TICAM2 BMPR1A SPRED3 NPBWR2 DGCR2 AZU1 SERINC5 PRPF38A TOP1MT ADGRF3 NQO1 ATP13A1 TCEA1 ZNF718 DYRK3 QSER1 SIDT2 CYP2W1 PSMC4 CLIP1 MED30 H2BC17 SGF29 GFY GLRX2 IFT52 MYL5 SENP5 GHITM IFT54 C9orf153 TOP3B ST3GAL5 CYP1A1 H2AC11 NT5C TNP2 RPS9 OTX1 CEBPD SLC23A1 XPO5 ARID1A CEPT1 RFC2 GSTM2 ZNF749 APC RPS18 RPS13 R3HDM1 HOXA6 STARD3NL SMC2 XPO4 UBR5 LAMC3 GLRX C17orf67 SACK1C MLF2 DDX46 LBHD1 CHD1 PCID2 FBXO11 CREM SYPL2 TBC1D2B BBS10 DCLRE1C SGCE RNASEH2A SDHC DBNDD2 ZNF747 RPS27A ERI2 GGCX RAD17 ELOC CCDC159 SULT1A1 SAXO6 RRP15 TMEM234 HASPIN GPR179 RHBDF2 SRCIN1 SSNA1 DCTN5 PUF60 H3C3 TMEM114 CDKN2D RPLP2 CERKL TIMELESS UBFD1 BAG5 NTMT1 ANXA4 USP46 SLC4A1 EIF2AK1 SPIRE1 CMBL FIS1 HDAC11 ANKHD1-EIF4EBP3 FABP2 PHYH C1GALT1C1L CEP192 EIF3L CHAT EVI5 KIF15 SH2D4B FGF19 PRRC2A PTAR1 EPHX3 MAPK1 C17orf75 C8orf33 TBXT RBM42 SLC50A1 TCP1 EVPL ANKHD1 MIGA2 ARPC1B HEXD MYBPHL METAP2 PSMB6 NF2 RIMS2 TNFRSF1A COA3 PYGM CNNM3 UBE2L6 HERC4 PELI2 ARHGDIA GSTA4 GRWD1 FAM111B NDUFA2 SLC25A12 NKTR TXNL4A SELPLG SLC25A30 TMEM238 ZNF212 ARHGAP40 PCDHGA6 SH2B3 EYA3 C9orf78 MAPK8IP2 BCAS3 LRRC45 RFX8 CDC25B ZNF764 DEDD2 RUVBL1 NELFE DFFA DCUN1D3 PEG10 EFHD1 EIF4A3 ADCY6 RPL7L1 SNX11 NKX3-1 NUMA1 THUMPD2 CCT8L2 CNOT6 SLC25A11 RNF181 AFMID COPS3 RNFT1 KAT2A C16orf82 BRCA2 CLASP1 PARD3 ALCAM CRHR1 RBM6 GBX1 POTEC TFAP2A TBC1D2 CCT6A PIGZ INTS10 MSL1 NEUROD1 NXPH2 SLC26A8 MCM5 PRIM2 MMP15 CBX1 ZNF524 HSPA1B FANCD2 PTCD1 SLC19A3 ATAD5 CEP350 CASP14 ZNF57 TOB1 ATP5F1A MYCN GPATCH11 ARMC1 ATP5MF PAK4 CABCOCO1 SETD5 POLE3 CFAP20 BARD1 ZNF584 EXOC7 NBR1 MAPDA EIF3J RAP2A GPHRB DENR HAVCR2 TRMT61B ANXA11 CBARP CISD3 BRCA1 ANKRD52 GRINA NSMCE1 MAN2B1 MAPK8IP1 POPDC1 SLC35E2B ATP6V1E1 LEO1 CPXM1 CTRB1 PSENEN TMEM89 TELO2 LY75 CCDC191 ETV6 FBLN1 COPS7B TPM2 TFDP2 DNAH10 VMA22 PAPOLG SFN TAOK1 ARPC1A CBY3 XTBD1 CPA4 TMC5 RAB2B ALDH7A1 KLC1 MRPL15 MAP3K8 GNE LRCH4 CPAP C11orf16 CCNB1 GPRC5C BLM FBXL19 YJU2B IGFLR1 AGRN TMEM100 SNX8 FKBP9 NOTUM APOC2 C16orf89 CDK5RAP2 ZNF19 ASB16 RPP40 ADGRG6 CCDC43 COQ10A RFFL PRCD PLPPR3 UBAC1 POLR3GL LEMD2 MAML1 LONRF1 APOB GOLGA2 ZSCAN20 RCHY1 MMP27 FLOT1 ZAP70 CSNK2A1

Column: 41418_2020_726_MOESM10_ESM.xlsx-Sheet2-Gene_id
Caption: theory that non-CG methylation primarily exists in pluripotent stem cells and disappeared after differentiation [**2**]  Supplementary table 2
Genes (520): RPS13 RBM38 ZNF584 RFFL POTEC CDS2 SERINC5 CERKL TAOK1 POLR3GL MYL5 BBX BRCA1 FIS1 TOP1MT MED13L RNASEH2A TMEM114 LONRF1 RWDD2B PMS1 MYBPHL MKKS PAPOLG PRIM2 WDR91 TELO2 CCT8L2 AP3S2 MPV17L2 TBXT RASA4 RBM6 HERC4 PPM1D KIF3C MCM5 RUVBL1 MPLKIP AKAP8L RAP2A CHD1 SSNA1 RAB2B CCDC43 PARN C9orf78 RPS27A CMBL DNAH10 MMP15 PREPL SDF2L1 CREBRF NQO1 NOBOX CTRB1 CLK1 CNOT6 ZNF665 APC MEIOC RPL7L1 MAN2B1 MYH11 ZNF514 PELI2 IL34 NELFE CPSF7 DBNDD1 ZNF57 UBAC1 CCDC159 DENR MAP3K8 HOXA6 SPATA2 SNX8 FBLN1 MTFR2 CASP14 JAG1 ETV6 C17orf67 NF2 CHEK2 BRAT1 PYGM LY75-CD302 COQ10A POLE3 HEXD EXOC3L2 MARVELD3 GPHRB CEBPD ANKHD1-EIF4EBP3 H2BC17 EVI5 CLIP1 LBHD1 ADCY6 DFFA FLOT1 GBX1 MLF2 ZNF749 PRCD TAF7 POPDC1 ATAD5 TMED1 H2AC11 TOR3A RPS9 FBXL19 NECTIN2 UBFD1 ZNF747 R3HDM1 ARMC1 DUSP18 TNK2 GARS1 STMN4 TMEM89 ALDH7A1 SLC50A1 CAB39 FBXW11 S100PBP GPN3 HEXIM1 TFDP2 BBS10 TMEM203 AQP8 PPP1R36 FAM76A CNNM3 ZBTB35 MAPK8IP2 HSD17B6 RNF130 CPXM1 CSDC2 C17orf75 CHRAC1 EPB41L5 ARID1A CYP2W1 NTMT1 RPP25 PLA2G2D AATF SENP5 TBC1D2B GOLGA2 ABHD16A TOP2A FABP2 ANKRD52 SYNJ1 ZNF689 ZHX3 TMEM238 NPIPB2 XPO4 TOP3B POFUT4 CNOT1 NPAS2 EIF2AK1 TPRN SLC15A4 GSTM2 LEO1 XTBD1 ARHGAP40 HOXD1 PIGZ ROS1 STARD3NL DIP2C MED30 CEMP1 SYPL2 USP2 PRDM10 GPATCH11 INTS10 AKIRIN2 PCCA SACK1C ATP13A1 FANCD2 ICMT RAD17 C1GALT1C1L TCP1 PLK1 SLC19A3 RPP40 HASPIN EIF4A3 ARPC1A NSMCE1 ANXA4 TBC1D2 SH2D4B COA3 SELPLG RRP15 SGCE IFT38 CAPN1 YJU2B ZNF19 MZT2B SH2B3 RNF181 RND2 TNP2 ZNF764 ZNF524 ASB16 TBC1D22A SRSF3 QSER1 LRCH4 PAK4 NXPH2 PPP1R15A GPRC5C CDC42 SMC2 PRRC2A LRFN1 KIZ KLC1 CSNK2A1 TFAP2A MMP27 ADGRF3 MYL11 AFMID GRWD1 ERI2 BRCA2 BCAS3 TESK1 CPAP NUFIP1 RBM42 RRM2B NKTR BEND6 DYNLT2B NRF1 TPM2 LRRC45 EIF3L TSLIG1 TMED7-TICAM2 FBXO11 FCSK SRCIN1 OTX1 PHYH SFN SAXO6 USP4 FOXC1 ARHGDIA FGF19 CARMIL2 ANXA11 SULT1A1 TRMT61B CPA4 LY75 DGCR2 TOB1 CISD3 GLRX ORC6 LRWD1 TMEM97 TIGD4 GLRX2 SPRED3 BCAT2 PUF60 SIX2 TIMELESS HDGFL2 SLTM METAP2 MCM10 THSD7B MIGA2 POLE XPO5 RNFT1 RPS18 CCDC117 KAT2A DBNDD2 SLC25A11 USP46 CD74 INCENP WDR62 SLC35E2B PCDHGA11 AZU1 CSMD1 GHITM BAG5 GFY TMEM100 PMF1 SETD5 RFX2 GPR6 PLPPR3 DYRK3 STIL ACOT6 CEPT1 SIDT2 FAM111B ZNF605 CEP192 ZNF718 DDX46 UBR5 MAPK1 C16orf82 MIB2 GDPD5 SAAL1 NELFCD SSX2IP HSPA1B SLC25A30 EIF3J ARMH3 MAFB DCLRE1C CFAP20 EARS2 RELL1 SLC23A1 EIF3A DCAF6 ING5 FKBP9 CLASP1 MYCN CEBPA APOB ACOT1 ZAP70 CEP350 NT5C ATP5MF ST3GAL5 ATG4B BLM RCHY1 ZNF248 LAMC3 PCDHGA8 DHX9 ARID3B AK2 PSMC4 CDH24 SCNN1B EFHD1 ZSCAN20 ZNF212 CREM STK10 ELOC MAPK8IP1 HAVCR2 GPR179 COPS7B ALCAM TMC5 SLK DDX19B PTCD1 ATP6V1E1 PARD3 PRPF38A SLC4A1 CRHR1 ATP5MF-PTCD1 INO80 IQCE WDR1 MARCHF3 KIF15 GSTA4 NPBWR2 C8orf33 NDUFA2 EXOC7 ATP5F1A OAF DCP1A UBE2L6 CHFR CBX1 ZBTB22 NUMA1 DAAM2 PSMB9 PCID2 SYCE3 SDHC LEMD2 SLC25A12 CYP1A1 BARD1 TNFRSF14 SYCE2 SPIRE1 EYA3 MRPL15 PCDHGA6 NOTUM PTAR1 NBR1 IGFLR1 CDC25B SNX11 PSENEN VMA22 PSMB6 SLC30A4 C9orf153 MRFAP1L2 EVPL THUMPD2 RFC2 POMC RIMS2 CCNB1 MAML1 TNFRSF1A C16orf89 GNE GLI1 GGCX NIP7 MAPDA KCTD11 RHBDF2 RPLP2 ANKHD1 PEF1 EEPD1 LY6G6C CCDC191 TMEM92 TCEA1 TMEM234 PEG10 RFX8 DCXR CDKN2D CHAT SGF29 DEDD2 PMF1-BGLAP EPHX3 BPTF NEUROD1 GULP1 CBARP BMPR1A NPAS3 IFT54 MCFD2 CABCOCO1 AGRN IPO7 DCTN5 NKX3-1 EFEMP2 C11orf16 TYMS MLPH COA8 DCUN1D3 COPS3 CDK5RAP2 SLC26A8 APOC2 GRINA IFT52 MSL1 ARPC1B CBY3 CCT6A SLC4A11 TTL TXNL4A PYDC1 PGA3 RUFY4 ADGRG6 SERP1 HDAC11 FAM53C
